Paper: PMC13778493
Source: Rummagene, which extracts columns of genes from supplementary tables. Genes are given as human symbols even where the study used another organism, and not in the table's order.

Column: supplementary_revised_20261011_bbag639.docx-34-ID
Genes (13): BBS9, C12orf57, C2, C3, C4A, C5, C6, C7, C9, ID1, PLAC8, SUPT20H, WT1
